Gene lists read by software from the paper's tables and supplementary files (Rummagene). Names were converted to human gene symbols, whatever the organism studied; row order is not kept.

Genes (1067): ELK3, CHPT1, NEURL4, EEF1A2, RHOT2, SYNPO2L, CCDC69, TNFAIP3, NYNRIN, C5orf22, MYH7, WIZ, ACO1, IRAG1, JPT1, GPX3, ZNF219, NR4A1, AKR1C1, SLC35F6, LDLR, SLIT3, DBT, DBI, CNN3, FKBP5, KLHL41, TMEM119, MRPL4, PSMD8, EXOC6, STARD10, TPM1, TNFSF10, MTFR1L, CYBRD1, MATN2, KLC2, SLC30A7, ETFA, RAB32, DIAPH1, ACTN2, RBM24, PRR12, ARHGEF11, S100A10, ACAP2, ERG, SGCA, SOCS3, PLEKHG2, ACTA1, PLCL1, SVIL, WBP1, SEC24D, FZD6, TPM2, ACAA2, SREK1, IDH3A, SEMA3C, MYOM2, ECSIT, CHCHD10, MYORG, SYNPO2, GNAI2, PRDX6, ECI1, COL6A1, ZNF710, PPP1R37, GABPA, IFI44, RASSF4, UGCG, BCKDHB, MTSS1, TFE3, CAV2, SLC25A6, RPS6KB2, DLG1, LONP1, G3BP2, TMEM47, ALDH1B1, GPD1, LDLRAD3, ACSM5, PDP1, TECR, S1PR1, AOX1, PAWR, CNNM4, SLC31A2, SCN4B, LAMB3, USP10, FAM107B, ACOX1, DOCK6, SLC7A6, GLRX, FRMD4A, OXCT1, TRAPPC8, SAMD9L, ZNF511, ZFR, DVL1, THRSP, AURKAIP1, PGRMC1, RERG, AHCTF1, CPTP, CPQ, THOP1, SPARC, UBXN4, IGDCC4, NTRK3, NDUFS8, SACM1L, KAZN, GUF1, SLC25A33, TMOD3, SHARPIN, DTX3, CCDC71L, MAP3K6, SMARCA4, TRIM28, SH3KBP1, ISLR, MSRB1, RBL1, MECR, MIB1, EHD2, DES, PDLIM7, HADHA, MAPK8IP3, ACACB, LDB2, OLFM2, DUS1L, DPYSL2, MTRR, GPR153, TSPAN13, TSHZ2, RWDD4, PCBD1, TGFBR3, C3, LUM, EPS8, LMF2, TECPR1, ENO3, FBN1, STING1, TRIM22, EDNRB, SPRED1, MRAS, SPAST, ATP13A3, TTLL3, CAMK2B, NECAP2, FYCO1, ATP5PB, CCDC80, RBL2, TCIM, ABCA1, EXOC8, TLE2, SPPL2B, FASN, BTN3A2, ELP5, CA3, PLIN2, NEDD9, SGSM2, MGST1, HTRA1, AGL, NEDD1, PPP1R14B, PRKAA1, RSPO3, COX6C, NFIX, ACO2, TBC1D16, SCRN2, TRIP6, QSOX1, ARFGAP1, LGALS1, ATF2, SORBS2, ANKRD46, TNC, USP31, PLXND1, PCGF5, FOSB, DPYSL3, CLIP1, HSPB6, LRCH4, PLSCR4, RNF122, FGD5, ELOVL5, IRS2, CLYBL, ZNF189, LSS, AGPAT2, CSPG4, SLC25A4, ACTN1, NDUFV3, CMTM3, ARMC6, PRKG1, ECHS1, MAP3K10, SLC19A3, NID2, TNFRSF1B, RAB9B, NEB, GADD45GIP1, ROMO1, TMEM150A, FAM91A1, MRPL41, NR3C2, HSD17B4, PEBP4, NECTIN2, SPARCL1, VASP, A2M, TUBB, STEAP2, SYDE1, TMUB1, CHP1, DDIT4, DDX3X, MAZ, FLT1, GIMAP8, EPN1, GLIPR2, ARHGEF25, ALKBH7, MGRN1, TOMM40L, DUSP1, HTATIP2, TUBA1C, THBS2, MYOZ2, TGFBI, UBE3A, CSAD, FKBP8, OAS2, BAD, GTPBP6, GYPC, TYRO3, WIPF1, RETSAT, MYSM1, FASTK, GPR180, PITPNC1, RBFOX2, PNPLA6, LOXL2, IFIT1, YIPF2, DLAT, TUBB4B, MYBBP1A, MYH2, COMMD4, FAM89A, ACSL1, WASF3, PDP2, PPP1R15A, CUTC, SLC25A32, NTN4, PTAR1, PDE5A, BAG6, LPIN1, SRSF11, KCNJ11, DLD, NCOA3, SYNM, CALHM2, ACTG1, PPIB, GBP4, IFITM3, PLEKHM2, TNRC18, JUND, GYS1, DCUN1D1, SEC16A, TMEM259, DTNA, ABCA8, SERPINH1, NUBPL, TNNC2, SLC1A5, TOMM40, HOXA10, MYOT, TUBG1, DHDDS, WBP1L, ANXA1, MTARC1, NRIP1, MRPL12, AKR1C2, MTHFD1, MAOA, TMED5, TNNI1, AKT2, SLC25A36, LGALS3BP, PPARG, GRK3, TES, STK39, TARS1, MYH1, GRB10, TNFSF12, GPX1, SLC29A2, DIS3L, ZDHHC5, ZBTB17, CALHM5, RABL6, TM7SF2, NOL4L, UBE2H, MYL2, COX11, NAB1, GPI, UQCRC1, FAM217B, MKNK2, SCARA3, LPAR6, HK1, MAPK6, MVB12B, CMTM6, TSC2, MYBPC2, ESYT1, AREL1, AGRN, NDUFAF1, DCXR, S100B, CIDEC, PISD, ACTB, CDKN1A, LTBP4, CAPRIN1, GPC1, FAM234A, PPM1J, BRPF3, AKAP6, COBLL1, TUBB6, NAV1, CKMT2, MCAM, ALKBH5, BCL2L13, CASQ2, TUBA1B, NOTCH3, OSMR, MPC1, FSTL1, CDH13, ETFRF1, TCIRG1, WIPF3, PHIP, SYNPO, GUCY1B1, LMOD1, IER5, NOP16, MYOZ3, FLNC, EXOC5, PYGL, HACD2, ECH1, GPT, CEP350, MDFIC, LIFR, TSR3, ARID5B, PDK2, ST3GAL1, GIMAP7, CLCN7, COL1A2, MN1, PIK3R1, CAPN3, METTL26, TBC1D9, FADS1, AFF3, GLUL, RRS1, CSNK1G2, ACSS2, CEP20, SECISBP2L, ABHD17A, TMTC1, SUPT16H, GALNT16, NFIL3, CDC42EP1, TMED7, LIN7C, NRBP2, GTF2A1, PGLS, MAP7D1, CD2AP, TNNT1, IL33, APBB2, MRGPRF, OSTF1, ACKR3, RABAC1, MAGED2, PLPP7, UQCC2, TRIM7, WWTR1, ADIPOQ, CCM2, MGAT1, FGFRL1, ITIH5, RNH1, EIF5A, ANK2, FHOD3, MICALL1, PRDX2, UAP1, ATP5F1D, NSMAF, CAP2, PAIP2B, C2CD2, TSPO, BNIP3L, HMCN2, UBR3, MGAT3, RRP1B, C1QTNF1, TACC1, RBM42, PPM1L, NOP56, IDH2, SPEG, CS, NDFIP2, RAB34, IFI44L, SDC2, TMSB4X, NIBAN1, ASPA, EHD4, DOCK9, EMILIN1, EDEM3, GIPC1, CTTNBP2NL, DPP9, ASPN, RORA, ALDH9A1, GALNT2, HGS, GPT2, NELFE, MMP14, LSM14A, CDH5, BOC, RXRA, ZFP36, PEX14, ATN1, RNF11, PRKAA2, MLST8, FMR1, SCOC, TEK, MIER1, RIOK3, EML1, FKBP10, SCARA5, TUBA1A, CCDC124, JUNB, ATAD3A, ACOT2, PRKAR2B, CD44, AKAP12, PLEKHG1, HADH, SZT2, PXDN, IDH1, USP53, MPP7, MED15, PCOLCE, KLF6, CTIF, ENDOG, SPTAN1, PLOD2, FBXW5, NLRX1, SLC25A10, PGM1, MYH9, CARS1, NDUFB7, RHOJ, BNIP3, TOP2B, IBTK, DDX49, HSD17B11, ALDH4A1, CNTFR, CEP170B, LDHB, PI4KA, MDH1, CAMSAP2, DPP3, IL1R1, ARHGEF10, CPT2, C19orf12, SLC30A9, GCLM, GPATCH11, SIRT1, PDHA1, CLIC1, HSPBP1, BCL2, CEP85, SEMA5A, YWHAH, PYGM, TMEM164, GRK2, MBD3, FLNB, RCN3, DUSP10, MTX1, PTPRG, PLIN1, CANX, GLRX5, HADHB, DNAJC2, NOL6, VASH1, COL6A2, SNN, STAT5A, PPP2R3A, AKAP8, FES, ZMYM2, CC2D1A, DCN, EPB41L4B, AKT1, LRP1, ADAMTS2, LDB3, FXYD5, STBD1, CCN1, BTN3A3, ENO1, P4HB, TMEM38A, LTBP1, FNBP1L, CAND2, DAP, TRAF7, TSSC4, CNOT12, DMTN, ALDH1L1, TUBA8, MAPRE2, NNT, PTGIS, ZEB1, ATP8B2, ATRX, FBRS, MYOM1, COL12A1, SRL, BAG4, COL1A1, ACOT1, PELI2, EGR1, DAB2, RAVER2, TMEM35B, LPCAT2, NKTR, SGCB, ZC3H11A, GIMAP1, C1orf21, MAP2K2, POR, RANGAP1, APPL2, BZW2, IFITM2, LRRC8C, PPRC1, YARS1, FOXO1, MARK2, CES1, ISOC2, ADH1B, LETM1, ECHDC1, TCEA3, SH3BGRL3, PTPN23, TNNC1, KLF15, FBXL17, PKM, TIMM44, SYNE3, GSN, SHROOM4, NDRG1, SMC5, GPATCH4, REPIN1, SORBS1, MPG, FN1, MYOZ1, FADS2, PLEKHJ1, THBS3, POLR3E, XIRP2, LDAF1, SLC16A1, BMPR1A, FAT1, RPS6KC1, PTEN, COLGALT2, GALNT1, THBS4, ADD3, SETD1A, PRXL2A, PRDX3, FAM241A, DBNDD2, INPP4B, ACADVL, CHSY1, CD151, GIMAP6, ZBTB7A, RAB2A, POPDC1, RICTOR, PCCB, AK1, DHRS7B, HCFC1R1, ATP2A1, LDHA, DDIT3, ARHGAP12, PINK1, ADAM23, NANOS1, GOT2, PCYT2, STK17B, C1R, ACADM, FNIP1, TNIP1, ADAM33, SLC19A2, TTN, PECR, ADGRL4, MLYCD, SUCLA2, HOOK2, ADISSP, C2orf69, NRAP, CLUH, PPFIA1, DNAJC13, WNK2, PHPT1, MRC2, CRAT, MCCC1, NFAT5, SASH1, ABLIM2, TSKU, ADRM1, FOS, TIMP2, SNTA1, HBEGF, TMEM98, NME1, DENND2B, ANO5, PLN, PEMT, MRPL19, RASD1, MAFG, FOXO3, PLEKHA5, MAOB, HDGFL3, EMCN, NSDHL, MAN1A1, EGFR, COX5B, CNOT1, PLS3, ANGPTL4, SLC25A20, BLTP3B, IMPDH1, AKAP17A, SAT1, VCAN, IFI16, GIMAP4, RMDN3, MYH14, PCYOX1, NEGR1, AMIGO2, OGDH, MRPL38, SORT1, S100A11, DCPH1, TTC4, ZFTRAF1, UQCRH, OLFML2B, ELMOD3, RNF123, PRKCD, GNB4, CCNL2, DDX5, STK11, ECM2, TPM4, PIK3C2A, AGTR1, PRKD2, NMT2, FPGS, ETFDH, TSPYL2, AKR1C3, ZNF787, PDLIM2, RAPGEF5, CHRDL1, LRATD2, CAV1, LMNB2, TMF1, MYL9, TST, SLC43A3, SETBP1, PDXK, POLR2E, NT5E, CASQ1, DNPH1, DNAJC21, VPS37A, RCAN2, TBC1D15, MCM3AP, PGP, TCEAL9, AXL, MORC3, MYL6B, SNU13, RPS19BP1, DNAJB5, MYL3, NDUFC1, DHCR7, SIX1, MYL1, EPDR1, GBE1, SLC35A3, HIBADH, DDX54, C1QTNF5, TBCB, BCKDHA, APLNR, BCAM, POLRMT, CHD4, HIPK2, ABHD15, PDLIM3, RHOC, DIPK2B, AKT3, LEP, ARHGDIB, CAMK1, AAMDC, ASPH, MPST, CEBPB, MID1, CRIP1, PDLIM5, FAM78A, PPM1B, FAM50A, PLIN4, GADD45B, TRARG1, TNNT3, SPIRE1, COX6B1, TKT, TRDN, PLAC9, MOCS1, VIM, TAPT1, H6PD, TRIM33, MYC, CLIP4, RGL1, OPA1, AOC3, PMM2, ALAD, DHTKD1, HIPK3, HPS1, DNAJB14, NCLN, SNRNP70, SH3BGR, IL4R, IGFBP7, THBS1, NRP2, ACVR1C, PML, ZBTB44, CMIP, SYNE1, SFXN3, AXIN1, TRAF3IP2, BCLAF1, CYYR1, PLEKHO2, FNDC4, MB, RB1CC1, AK3, RAB31, PIM1, OSTM1, ASS1, FAM3C, ECHDC3, PHF23, SOD3, ADCY3, AKAP8L, SMTN, NOSIP, LPP, MMRN2, ARHGDIA, COQ9, HIF1A, LIPE, MYO9B, CDC37L1, RO60, UBXN6, MYL11, PIK3CB, JPH2, PNPLA4, PTGES2, PSMD13, BCL6, DOCK1, GATD3, PRELID1, DCHS1, CD164, PPP6R1, LDHD, RC3H1, TTC3, TBC1D23, IRAK3, CTHRC1, MYBPC1, COL5A1, PELI1, COX8A, APOLD1, PLEKHG5, MRPS26, HID1, GTF3C6, PPP1R12B, TNNI2, MAML2, COL18A1, ETFB, ME1, CHLSN, WHAMM, RNPEPL1, MECOM, AMD1, COQ2, FBLIM1, HIBCH, BGN, MTPN, CACNA2D1, RNF111, CKM, ARSD, AFAP1, AUP1, GPS2, SPIN1, CX3CL1, AHR, SRM, PCDH18, INTS1, MEF2C, FBLN1, SCAF1, NGLY1, AK4, GPAM, ANXA2, SHISA5, PDGFB, PDK4, CTSD, EDC4, NACC1, PRRX1, TCOF1, DECR1, TCAP, CERT1, CRTC2, ACADS, JAG1
Column: PHY2-12-e15995-s004.xlsx-Network_genes-Supplementary_Table_2_Genes_considered_in_the_co-expression_network_and_coresponding_genes_in_validation_cohorts

Genes (1049): DAB2, POLRMT, SGSM2, LDAF1, PDE5A, TKT, MPG, EPN1, ADRM1, ME1, SACM1L, SFXN3, MYH9, COLGALT2, METTL26, ALDH4A1, PIK3R1, JUND, TMED7, ABHD15, DHTKD1, LRP1, CX3CL1, SMTN, LDB3, LDHA, PPP1R37, HBEGF, CEBPB, AGRN, BGN, EIF5A, TBC1D23, APBB2, PLEKHJ1, SUCLA2, ETFRF1, FBRS, LMOD1, LPIN1, WHAMM, PLPP7, FYCO1, GADD45GIP1, GTF3C6, DCUN1D1, DLD, PPIB, FAM3C, CAPRIN1, ATP5F1D, AKAP6, TSPYL2, ZNF189, SRM, PLIN1, ADH1B, CKM, SLC7A6, TTC3, DCPH1, DTNA, RAB9B, ATP2A1, SEMA3C, PLOD2, ARFGAP1, MSRB1, EPS8, ST3GAL1, SLC30A7, MAOB, NRIP1, UQCC2, CLIP1, NRP2, SYNM, PITPNC1, ALKBH7, FASTK, PSMD13, PRKCD, HIF1A, PRDX6, NR3C2, ECHS1, EHD4, DNAJC13, RPS6KC1, TSSC4, RO60, ATP8B2, COQ9, NOP16, CTIF, FAM217B, PLEKHM2, MPST, MPC1, EMCN, PLXND1, PDXK, WIPF1, AXL, HSD17B4, GTF2A1, COMMD4, MYOZ1, ELP5, FBXL17, CAMK2B, PLEKHG5, BZW2, APLNR, SCOC, PDLIM2, LTBP4, PDP1, CAND2, FBLIM1, PYGM, FAT1, PEBP4, MYBPC2, PIM1, PTGES2, TBC1D9, MAZ, TNRC18, GCLM, CRAT, RHOC, CMTM6, RABAC1, SZT2, MTHFD1, MRAS, ARID5B, ZNF710, NDRG1, INTS1, CEP350, TBC1D16, TSPAN13, LMNB2, ENDOG, MCAM, DPYSL3, CD44, PPP2R3A, TNFSF12, TOMM40L, MECOM, IMPDH1, NFAT5, MGRN1, THBS2, WIPF3, RAB31, SPIRE1, BTN3A2, STK17B, RORA, SAT1, NELFE, MIB1, GPATCH11, DHRS7B, TBCB, PDLIM5, CSPG4, MRPS26, SLC35A3, CS, ACACB, DNAJC21, DIPK2B, PPFIA1, MORC3, TRIM7, TNNC2, SECISBP2L, SORT1, ELOVL5, WASF3, COL18A1, C2CD2, LDB2, IFITM2, IRAG1, ACSM5, ATF2, PINK1, IER5, ISOC2, DHDDS, TMOD3, NOTCH3, HIBCH, SLC25A36, CKMT2, PRDX2, RB1CC1, PIK3CB, POPDC1, SVIL, SAMD9L, AURKAIP1, NIBAN1, IFI16, TM7SF2, PGM1, MAP3K10, ETFDH, DCHS1, KLF6, MTSS1, FAM78A, PPM1L, AK1, LIN7C, STBD1, IDH1, DES, IFIT1, RASD1, GIPC1, SERPINH1, RAB32, PRDX3, ZFP36, ARHGEF11, FLT1, EEF1A2, S100A11, IGFBP7, GPD1, TUBA8, MRPL19, GPR180, DUSP1, CHRDL1, LSS, PCBD1, UGCG, NRAP, OGDH, NFIL3, SYNPO, GPT, MID1, RCN3, SHROOM4, PYGL, FSTL1, EDEM3, SUPT16H, ASPN, TNIP1, KCNJ11, SNN, FASN, ARHGEF25, MRPL12, MYH14, FAM89A, TNFSF10, SIX1, ZEB1, STAT5A, MRC2, SYNE3, RPS19BP1, POR, DDX49, BCKDHA, SHISA5, ANXA1, ZBTB7A, TACC1, SGCA, DBI, TTLL3, FBN1, RHOJ, ARSD, ZNF511, RAB34, UBR3, MATN2, EXOC5, TCAP, NOP56, ATP13A3, TNFAIP3, TIMM44, TGFBR3, MOCS1, RSPO3, EMILIN1, FAM91A1, CYBRD1, PTEN, DNAJB5, MDFIC, GALNT2, ACTA1, SEC24D, PRKAA1, TSKU, SYDE1, TMEM47, RANGAP1, SLC16A1, TRAPPC8, FKBP10, ZC3H11A, DPYSL2, PLSCR4, PPP1R14B, TST, CAMK1, ARHGDIB, AOX1, ADAMTS2, PIK3C2A, CTTNBP2NL, CNTFR, MB, AREL1, DENND2B, CCDC69, ACADS, MRGPRF, EDC4, AKR1C1, RIOK3, NAB1, NEURL4, CRTC2, IRS2, CDKN1A, GUCY1B1, SLC1A5, GLUL, MARK2, QSOX1, RERG, XIRP2, POLR3E, COQ2, FPGS, MYH2, GRK2, NLRX1, YWHAH, SEC16A, C3, PAWR, GADD45B, SLC25A20, JPH2, AUP1, SCARA3, SORBS2, SPAST, HSPB6, IFI44, CAPN3, ATN1, CLCN7, RMDN3, DBT, ABCA8, ZBTB44, AK4, CLIC1, FES, GIMAP6, MAN1A1, IGDCC4, GBP4, SNRNP70, BRPF3, PEMT, AOC3, WIZ, MAPRE2, AGPAT2, SREK1, NDFIP2, NSMAF, S1PR1, ACOT1, MCM3AP, CCN1, GIMAP1, ALAD, SYNPO2, TOMM40, PDK2, VPS37A, OAS2, CERT1, FOXO1, LIPE, SLC19A2, PLN, TUBA1C, SNU13, CTHRC1, BCKDHB, FKBP8, RHOT2, COX8A, BCLAF1, P4HB, FAM234A, HK1, COX11, ANKRD46, RC3H1, CHP1, GLRX, AFF3, ACAP2, CNOT1, JAG1, HADHA, TCOF1, SOD3, GBE1, TAPT1, MYL1, PRKAR2B, MAGED2, CIDEC, OPA1, NRBP2, GPATCH4, PLEKHG2, CDH5, ACO1, ADD3, STARD10, BCL6, MYL6B, AMD1, SPARCL1, ACTN2, DLG1, CNN3, DMTN, PAIP2B, CCDC80, PTGIS, ACAA2, AXIN1, CHSY1, NEGR1, C1QTNF1, PCCB, TSPO, DIS3L, KLF15, TNNT3, SYNE1, STK11, GOT2, TNC, MYBBP1A, GYS1, PDLIM7, HSPBP1, HCFC1R1, MRPL38, RNPEPL1, ECH1, ARHGEF10, BCAM, VIM, ARMC6, PPARG, BTN3A3, SCRN2, HADH, AKR1C3, MAML2, ATAD3A, C1R, LDLR, CCNL2, NEDD9, JUNB, TECR, DCXR, DHCR7, TNFRSF1B, CEP20, CD151, AKAP17A, UAP1, CALHM5, THRSP, NACC1, MMP14, NT5E, MYL3, NFIX, MLST8, NNT, NCLN, PLIN2, OSMR, GPAM, ANXA2, LRCH4, ERG, HTATIP2, PGLS, RWDD4, PDGFB, NECAP2, MECR, RNH1, PTPRG, TNNC1, WNK2, CDC37L1, TLE2, TMSB4X, ACADVL, SPIN1, CAP2, ELMOD3, INPP4B, ELK3, FAM107B, DDX3X, UBE2H, TRIP6, CYYR1, MKNK2, RAVER2, SNTA1, LIFR, PHIP, CLIP4, CMTM3, PLIN4, MTRR, COL1A1, HMCN2, COBLL1, BNIP3L, COX6C, THOP1, KLC2, ASPH, RABL6, SRL, MYBPC1, PEX14, TMTC1, ESYT1, MEF2C, POLR2E, TUBA1B, MAP3K6, LOXL2, THBS4, CACNA2D1, GPT2, MYOZ3, MAOA, ACSL1, ACTG1, DPP9, PPP6R1, IDH2, BLTP3B, SLC31A2, LPP, TCEAL9, LGALS3BP, CAV1, ROMO1, EXOC8, DCN, SLC30A9, TPM2, PDK4, TMEM164, SYNPO2L, CPQ, NOL4L, COX6B1, IDH3A, EDNRB, TUBB4B, MED15, ALDH1L1, COL6A2, RBL1, HADHB, FBXW5, CEP170B, S100A10, PCOLCE, RRP1B, ETFA, PPM1J, GYPC, COL12A1, WBP1, ABCA1, ATP5PB, MVB12B, UQCRH, SH3BGRL3, TSC2, BCL2, THBS3, LPCAT2, RCAN2, FXYD5, NGLY1, SHARPIN, GLRX5, FOS, ACKR3, PRR12, DIAPH1, CHLSN, ACTN1, REPIN1, AHCTF1, TSR3, TBC1D15, SPRED1, FNDC4, USP53, FOXO3, LONP1, PGRMC1, ZNF219, PHF23, PELI1, CC2D1A, MTPN, PPP1R12B, SLC29A2, TNNI1, PTPN23, RASSF4, VASP, MN1, JPT1, ADGRL4, MYL9, NDUFS8, GTPBP6, SCAF1, NSDHL, GPX3, COL6A1, CD164, AAMDC, SDC2, OXCT1, MYL11, DNAJB14, APPL2, MYO9B, LRRC8C, FADS1, ZFTRAF1, ETFB, ECI1, SCN4B, GIMAP7, CLYBL, PHPT1, KAZN, PELI2, CHCHD10, FBLN1, ALKBH5, MIER1, SLC25A33, TARS1, ABHD17A, TYRO3, SASH1, AKR1C2, TCIRG1, MAFG, RETSAT, PML, TPM4, MYC, FKBP5, PECR, TCEA3, ECM2, CPT2, CA3, TUBB, CLUH, ADAM33, DNPH1, RGL1, RICTOR, IL4R, CHD4, NMT2, NECTIN2, C5orf22, ANK2, NEDD1, NR4A1, PLEKHG1, IFITM3, OSTM1, ZDHHC5, PSMD8, ZBTB17, SLC25A4, YARS1, CNNM4, MAPK8IP3, NUBPL, FGD5, AHR, THBS1, AKT3, ENO3, ZFR, ECHDC3, ZMYM2, FNIP1, PRXL2A, LAMB3, BMPR1A, KLHL41, LUM, PDLIM3, MRPL4, GPI, PRRX1, CANX, CUTC, RBFOX2, PXDN, FAM50A, TRIM33, OSTF1, DBNDD2, AGL, TMEM119, MAP2K2, NDUFV3, CCDC71L, TNNI2, NCOA3, NAV1, SH3KBP1, CRIP1, STING1, C19orf12, CAV2, BCL2L13, FLNB, PLCL1, ACSS2, ACOX1, NID2, NDUFB7, SLC25A32, ATRX, ECHDC1, HID1, DLAT, MLYCD, PLAC9, UBXN6, TMEM150A, DDIT4, BNIP3, AKAP8L, SLC43A3, TMED5, HPS1, CD2AP, MYOM1, RNF123, TTN, RBL2, LPAR6, CSAD, IL33, RAB2A, MAP7D1, WBP1L, TFE3, SORBS1, TMEM259, WWTR1, MAPK6, EXOC6, SCARA5, GNB4, A2M, DDX54, DECR1, ALDH9A1, GRB10, TCIM, MBD3, TMEM38A, PDP2, LTBP1, USP10, DUSP10, COL5A1, ABLIM2, ENO1, GPX1, BAG6, NOSIP, GIMAP4, MYH7, LMF2, UBE3A, PRKG1, ADISSP, ADIPOQ, BOC, AKAP12, MTX1, PCDH18, MYORG, UBXN4, CASQ2, GATD3, COL1A2, GRK3, PRELID1, ACADM, CTSD, SLC35F6, SPPL2B, GPC1, CDH13, TUBG1, SEMA5A, SETD1A, DOCK6, GNAI2, SLC25A6, MRPL41, TPM1, MCCC1, PPRC1, CNOT12, ALDH1B1, PPP1R15A, FADS2, AGTR1, DDIT3, C1QTNF5, FN1, DDX5, PRKAA2, CAMSAP2, OLFML2B, TMEM98, MTFR1L, PGP, TSHZ2, TNNT1, TRDN, EGFR, ANO5, GALNT1, SMARCA4, ISLR, GALNT16, TRIM22, PLEKHA5, SH3BGR, RNF111, PCYT2, CMIP, HGS, IBTK, FRMD4A, SMC5, EML1, TRAF3IP2, CSNK1G2, AFAP1, H6PD, NME1, PLEKHO2, CCM2, GABPA, GLIPR2, SETBP1, MYL2, LDHD, AK3, CASQ1, MDH1, BAG4, ACTB, G3BP2, RRS1, IRAK3, YIPF2, IL1R1, SPTAN1, APOLD1, MICALL1, ACO2, RNF122, HACD2, LETM1, TGFBI, RNF11, TMUB1, SPARC, HTRA1, SLIT3, TMF1, TES, EPDR1, RBM42, RXRA, MGST1, TTC4, GPS2, NTN4, TRAF7, GUF1, ECSIT, VASH1, FNBP1L, PCGF5, CDC42EP1, DOCK1, CCDC124, PRKD2, NYNRIN, CHPT1, AKT2, DVL1, PISD, EGR1, ITIH5, PKM, FLNC, FAM241A, UQCRC1, FHOD3, SRSF11, FMR1, SPEG, PCYOX1, CEP85, PPM1B, ASPA, PNPLA6, MGAT1, MPP7, C2orf69, ADCY3, RPS6KB2, VCAN, NDUFC1, RBM24, PLS3, TIMP2, FGFRL1, TUBA1A, GSN, DNAJC2, HIBADH, HIPK3, FZD6, SGCB, PDHA1, RAPGEF5, DAP, LRATD2, GIMAP8, STK39, MMRN2, TUBB6, TRIM28, BAD, LDHB, HIPK2, MYOT, NDUFAF1, MYSM1, CARS1, TOP2B, EHD2, MYOZ2, DOCK9, DTX3, SOCS3, CPTP, HOXA10, TECPR1, HOOK2, NOL6, AKAP8, IFI44L, AKT1, CALHM2, ACOT2, COX5B, ARHGDIA, MYOM2, NEB, NKTR, PTAR1, DUS1L, TEK, USP31, MYH1, DPP3, ZNF787, PNPLA4, ARHGAP12, PI4KA, ADAM23, HSD17B11, MTARC1, LDLRAD3, NANOS1, HDGFL3, PMM2, C1orf21, ASS1, SIRT1, STEAP2
Column: PHY2-12-e15995-s004.xlsx-Network_genes-Unnamed_2

Genes (933): STK17B, SPTAN1, CLIP1, S100B, TUBA1B, ALDH1B1, SEMA5A, AKR1C3, CAV1, LGALS1, TBC1D23, SYNPO, CC2D1A, COL1A1, GABPA, HOXA10, GLUL, THBS1, ACSS2, AURKAIP1, DCUN1D1, FGD5, CAPN3, PPP1R12B, GNAI2, PLEKHO2, RBL2, TUBA1C, MYH2, SPEG, RASSF4, TACC1, PHIP, FASN, SCAF1, GADD45GIP1, SPARC, DTX3, PELI1, KCNJ11, TMOD3, IER5, SCN4B, PTPRG, HCFC1R1, TIMP2, NEGR1, LEP, LAMB3, SLC19A3, SAMD9L, GBE1, ANXA1, TNC, DHRS7B, LTBP1, PPIB, MYH1, MAPK6, CIDEC, PPFIA1, SLC7A6, DDX49, CAMK1, ADIPOQ, PTEN, FNBP1L, C1R, MRPL4, CES1, PPARG, ADCY3, PCCB, NFAT5, ALAD, C2CD2, SYNPO2, TUBB, FNIP1, ZFTRAF1, CNNM4, VASP, AKAP6, PDLIM5, ISLR, NMT2, GPC1, PPM1L, EDNRB, ZNF787, EDEM3, MAML2, FLNB, STK39, PLAC9, BMPR1A, SOCS3, MED15, EGR1, MYL3, PDLIM7, LMOD1, ABCA1, CAP2, MRGPRF, FASTK, GBP4, GIMAP4, ALDH4A1, RBL1, ELOVL5, GPR180, COL1A2, ALDH9A1, TCOF1, TYRO3, ETFA, DOCK6, SLC25A10, GALNT1, LDLR, CX3CL1, NSDHL, SYNE1, CCN1, LRP1, DNAJC13, SGCA, DECR1, IDH3A, CD151, CEP350, SLC25A36, ANKRD46, TKT, FKBP5, PEBP4, GTF3C6, LRATD2, ABCA8, AHCTF1, EGFR, RPS19BP1, ZFR, PLSCR4, MAP3K10, STARD10, SLC31A2, EIF5A, HSD17B4, C1QTNF1, CMTM3, TNFAIP3, PYGM, DAP, ALKBH5, TNNI1, POLRMT, THOP1, MTPN, JPH2, DHCR7, IFITM3, ZMYM2, RHOJ, MKNK2, NSMAF, PRELID1, LDLRAD3, NNT, TNNC2, EEF1A2, SLC35A3, TMED5, MCAM, GTF2A1, IMPDH1, BLTP3B, PSMD8, SACM1L, ISOC2, CKM, LIFR, ME1, FZD6, HADHA, CSAD, EDC4, BCKDHA, NDUFS8, ACADM, SGSM2, ZNF511, FYCO1, AOX1, CMIP, JAG1, MTRR, FAM107B, ACO1, SHARPIN, UQCRH, MATN2, NRIP1, ATN1, SLC19A2, MRPL38, DLG1, PCGF5, EXOC6, MAOA, RNF11, GOT2, TMF1, MIB1, MECR, BAD, SLIT3, NFIL3, ECM2, PXDN, WIPF3, CD44, MYOM1, CANX, AGRN, LPP, CNTFR, ARHGAP12, PRR12, COX6B1, DNAJC21, RNH1, ACAA2, AKAP12, GTPBP6, USP10, BCL2, DDX54, PISD, ADD3, TRIM28, TNNT3, MTSS1, COX11, HIBADH, SH3BGRL3, TSSC4, EPS8, GIMAP7, TSPYL2, TMEM119, MAPK8IP3, EPB41L4B, RNF122, RBM24, BCLAF1, MYO9B, MEF2C, ALDH1L1, CDC37L1, RABAC1, SORBS2, MYOM2, TSKU, A2M, CASQ2, CA3, PAIP2B, PPP2R3A, FOS, PINK1, POPDC1, CLIC1, OPA1, IBTK, NT5E, TRIM33, CHRDL1, UQCRC1, LPCAT2, ECH1, ACOT1, TBC1D16, MAN1A1, TRDN, MTX1, OSTF1, TCAP, IL4R, FSTL1, APBB2, TOP2B, ZBTB17, CDH13, TBC1D9, TMEM98, TNFSF10, SERPINH1, PECR, MB, ACSL1, TIMM44, MGRN1, SIX1, NDUFB7, CRTC2, PDP2, FAM3C, RAB2A, APOLD1, PIK3C2A, CYYR1, LGALS3BP, RGL1, ATF2, NKTR, AKT2, IGFBP7, IFIT1, AK1, NRP2, LSS, PTGIS, PLEKHJ1, HTRA1, LIPE, DTNA, MYBPC2, DNAJB14, LRRC8C, TMTC1, SIRT1, TTN, HSD17B11, TRIM7, NRAP, GRB10, TST, SVIL, FBLIM1, CSPG4, COBLL1, COL5A1, IFI44L, SEMA3C, ENO1, DOCK1, PMM2, ATP8B2, MAP3K6, ZNF710, ZBTB44, PLOD2, ITIH5, CHPT1, FPGS, TNNI2, MYOZ2, PRKG1, PCOLCE, IFITM2, STK11, PHPT1, CRIP1, COX8A, TRIP6, USP31, COX6C, CACNA2D1, SLC43A3, ACSM5, FOXO3, GYPC, CCDC69, IRAK3, YARS1, PIK3CB, GPATCH4, MMRN2, DUSP10, RCAN2, STBD1, ARHGDIA, PDHA1, RPS6KC1, ARHGDIB, SDC2, APPL2, GLRX5, SLC30A9, FAM78A, ELK3, AXL, BRPF3, PRRX1, ECHDC1, TMEM164, LMF2, MMP14, CERT1, EPN1, PDLIM2, MRPS26, PDK4, CD2AP, SPIN1, ARHGEF11, ACADS, ASPH, ADH1B, TMUB1, GUF1, SPARCL1, RANGAP1, OSMR, COL18A1, SLC29A2, HADHB, FBN1, LPIN1, AGL, DCN, MIER1, CCNL2, CEBPB, TRIM22, MICALL1, ASPA, BOC, HADH, MYSM1, CCM2, PRDX3, NDRG1, RAVER2, RBM42, ATP13A3, IRAG1, SEC24D, SRL, WIPF1, GIPC1, NID2, MGAT3, AKAP8L, TNNC1, NEB, EHD2, NOTCH3, MYC, SETBP1, CNOT12, SCARA3, MBD3, ACOX1, SLC25A32, C1QTNF5, SFXN3, BCAM, LDHA, PELI2, UGCG, PLEKHG5, GPT, SORBS1, NCOA3, STING1, CAND2, LONP1, TMSB4X, PPM1B, EPDR1, LDHD, RERG, TRAF3IP2, TMED7, LDHB, PDGFB, SPAST, TAPT1, NAB1, MGAT1, MRPL41, DPP3, PCYOX1, HPS1, IL1R1, GADD45B, WWTR1, ASPN, QSOX1, HSPB6, RAB32, AKAP8, ARFGAP1, FN1, AFAP1, PLS3, CD164, PLEKHG2, ANXA2, TTC3, TNNT1, PLEKHA5, RC3H1, PPP1R15A, TSPO, KLF6, FLT1, RXRA, DOCK9, ZBTB7A, SH3BGR, TM7SF2, OXCT1, CLYBL, FMR1, USP53, AGTR1, DENND2B, FGFRL1, LDB3, RO60, GIMAP6, MAGED2, FADS2, COL12A1, DIS3L, PLEKHG1, TRAF7, EXOC8, NUBPL, FAM50A, RICTOR, SCARA5, GPT2, TNRC18, PGM1, DCXR, CDC42EP1, MYL11, NLRX1, IRS2, SASH1, TCEA3, PPRC1, MRPL19, RNF123, MID1, EML1, PITPNC1, PYGL, NGLY1, ERG, BCKDHB, AMD1, SCOC, HIPK2, CCDC80, IFI44, SYDE1, POR, SLC25A33, ENO3, PCDH18, BNIP3, EMCN, OLFML2B, LDAF1, NAV1, SGCB, DPP9, CHD4, NDUFV3, MYH9, JUNB, INPP4B, TUBB6, CARS1, HIBCH, HTATIP2, G3BP2, VPS37A, MYBPC1, CMTM6, MDH1, SOD3, S100A11, SH3KBP1, EMILIN1, SLC25A4, GPX1, CAPRIN1, OAS2, FKBP10, FXYD5, TPM1, CLCN7, CASQ1, NTN4, LETM1, CDH5, ANK2, RORA, IFI16, MORC3, DPYSL3, FBXL17, THRSP, GNB4, PAWR, PML, NR3C2, PCBD1, CLIP4, DNAJB5, STEAP2, WBP1, NOL6, DDIT4, TOMM40, PPP1R14B, AXIN1, RETSAT, NDFIP2, HOOK2, TPM4, PDK2, PRKCD, BTN3A3, ATP2A1, DDIT3, SMARCA4, COQ9, ETFDH, PEX14, TNIP1, MRAS, GLRX, FES, WNK2, EXOC5, LDB2, DIAPH1, SPRED1, RIOK3, TCIRG1, SLC30A7, ZEB1, AUP1, ADAM33, MLYCD, PEMT, SUCLA2, RASD1, PSMD13, OLFM2, EHD4, BTN3A2, DPYSL2, RAB31, PGRMC1, TSHZ2, SLC1A5, GPR153, FAM89A, GPAM, FOSB, CAMK2B, MYOZ1, S100A10, DES, RAB9B, MAZ, TOMM40L, ZDHHC5, ACADVL, FNDC4, CYBRD1, XIRP2, TUBA8, ACOT2, MPG, AHR, SRM, NEDD9, CHSY1, FOXO1, CTSD, ADAMTS2, THBS2, GALNT2, SMTN, VASH1, RB1CC1, MARK2, TMEM38A, BCL2L13, THBS3, MAOB, SHISA5, TTC4, ECHDC3, MOCS1, IDH1, DBT, LUM, UBE3A, ATAD3A, AOC3, MCM3AP, HBEGF, IDH2, NOSIP, ENDOG, RRP1B, TFE3, ECSIT, RRS1, ADAM23, SPIRE1, GCLM, NECAP2, TSC2, HGS, GPD1, DHDDS, MAPRE2, TBC1D15, VIM, GPS2, NIBAN1, PRKD2, GPX3, THBS4, NME1, COQ2, LTBP4, PNPLA6, SEC16A, PLCL1, HIPK3, DVL1, ANGPTL4, GIMAP1, PGLS, ZNF219, BCL6, PRKAA2, DLAT, LMNB2, DBI, TEK, SETD1A, LIN7C, PRKAA1, YWHAH, BAG4, TARS1, TGFBR3, CRAT, ACO2, GYS1, ACTG1, MN1, FAM91A1, GPI, PIM1, TUBA1A, NDUFAF1, ATRX, ACVR1C, PTGES2, KLC2, OGDH, SAT1, NDUFC1, NRBP2, CSNK1G2, PRDX2, NTRK3, MAFG, RPS6KB2, C3, COMMD4, SORT1, AKR1C2, SNN, MYBBP1A, HIF1A, MPST, TSPAN13, AMIGO2, OSTM1, FBXW5, IL33, FRMD4A, ACACB, RNPEPL1, DUSP1, ARHGEF10, FKBP8, ADRM1, CS, NANOS1, P4HB, PLN, PDXK, UAP1, ZFP36, LSM14A, TMEM47, DCHS1, INTS1, NFIX, DLD, LOXL2, PCYT2, TGFBI, MRC2, FBLN1, BGN, ABLIM2, AKT3, CDKN1A, FLNC, ZNF189, MGST1, COX5B, ARMC6, ARSD, MYL2, LRCH4, TPM2, PLEKHM2, YIPF2, AK3, TNFSF12, DUS1L, RSPO3, UBE2H, MYL1, TES, AFF3, PRDX6, ALKBH7, KLF15, MTHFD1, TBCB, ZC3H11A, MCCC1, CUTC, AGPAT2, CTHRC1, CCDC124, DBNDD2, AKT1, MYH7, PHF23, ACTN1, MYOZ3, SYNPO2L, AKR1C1, ARID5B, RHOC, PIK3R1, GSN, GIMAP8, TTLL3, SCRN2, VCAN, HSPBP1, CAV2, PLXND1, ACTA1, TNFRSF1B, HK1, RCN3, PRKAR2B, MDFIC, PTPN23, FHOD3, PNPLA4, BNIP3L, ECHS1, CKMT2, SPPL2B, DDX5, RAB34, SLC25A20, REPIN1, COL6A2, TLE2, MRPL12, PDLIM3, DAB2, MPP7, ASS1, NR4A1, MYL6B, BZW2, COL6A1, H6PD, NEDD1, RNF111, MYH14, CTTNBP2NL, MYL9, SUPT16H, PDE5A, RHOT2, DHTKD1, WASF3, DDX3X, ACTN2, CNOT1, PPM1J, JUND, ACTB, STAT5A, FADS1, CNN3, SLC16A1, ST3GAL1, CPT2, SNTA1, MYOT, MAP2K2, SMC5, SHROOM4, ETFB, TUBG1
Column: PHY2-12-e15995-s004.xlsx-Network_genes-Unnamed_3

Paper: PMC10984804 (part 1 of 2)
